Paper: PMC5729206
Gene lists read by software from the paper's tables and supplementary files (Rummagene). Names were converted to human gene symbols, whatever the organism studied; row order is not kept.

Column: v1.xml-Table_1-Genes_enriched_in_mPFC_NAc
Genes (32): LCN2, TOMM5, COX20, KRTAP5-1, LRRC3B, HMGN2, SRGN, TMEM126A, F2RL2, CTSH, ANKRD33B, BIN2, LY96, RIMS3, SCCPDH, NPTX2, FAP, LBP, KRT12, CD7, POLR1H, SPG21, NRN1, CYP11A1, KLF10, PTGFRN, MAP3K8, LY6S, CD33, CNIH3, FOS, MPV17

Column: v1.xml-Table_1-Unnamed_2
Genes (13): SYCP3, IGFBP4, NRIP3, PARM1, GLRA3, BCL6, TCERG1L, PTCD3, CHST8, POU3F1, DSCAML1, COXFA4L2, RHBDL3
